Paper: PMC6801657
Gene lists read by software from the paper's tables and supplementary files (Rummagene). Names were converted to human gene symbols, whatever the organism studied; row order is not kept.

Column: ijms-20-04814.nxml--DNA_Pol
Genes (5): POLA2 POLD2 POLD3 POLD4 PRIM2
